Gene lists read by software from the paper's tables and supplementary files (Rummagene). Names were converted to human gene symbols, whatever the organism studied; row order is not kept.

Genes (6): GLI1 TNNT1 SCRG1 PGA3 TXNIP INHBE
Column: br-08-04-0350.nxml--Gene
Caption: genes were downregulated by more than 2-, 5- and 10-fold, respectively. Tables II and **III**  Top 20 downregulated genes in dental pulp cells grown in STK2 relative to those in Dulbecco's modified Eagle's medium supplemented with 10% fetal bovine serumHTR2BGPNMBNPTX1NTN1SLC16A6PTGDSRRAGDA2MCLDN1SPON2NFIBBIRC3KCNJ2MALLGRIA4SLC7A14SCG2AGTGPX3ANO1

Genes (20): GPNMB NPTX1 PTGDS NFIB SLC7A14 SPON2 KCNJ2 A2M MALL CLDN1 SLC16A6 NTN1 HTR2B RRAGD SCG2 GPX3 BIRC3 GRIA4 AGT ANO1
Column: br-08-04-0350.nxml--Gene_symbol

Paper: PMC5844140
